Paper: PMC13305397 (part 3 of 5)
Source: Rummagene, which extracts columns of genes from supplementary tables. Genes are given as human symbols even where the study used another organism, and not in the table's order.

Column: sj-xlsx-4-cbm-10.1177_18758592261463305.xlsx-Saliva_DEGs-NUDT19
Genes (2242): ABCA13, ABCC10, ABCC11, ABCD1, ABCD3, ABHD1, ABHD12, ABHD17B, ABI1, ABLIM2, ABRACL, ABTB2, ABTB3, ACAA2, ACAD10, ACAP2, ACBD3, ACOXL, ACP3, ACRV1, ACSL3, ACSL6, ACTR3, ADAM10, ADAM11, ADAM17, ADAMTS3, ADAMTS6, ADARB1, ADAT1, ADCY10, ADCY9, ADH4, ADK, ADNP, ADNP2, AEBP1, AEBP2, AFF2, AFG3L2, AGO2, AGTPBP1, AHNAK2, AKAP5, AKAP6, AKAP8, AKIRIN2, AKR1C1, AKR1C2, ALDH1A3, ALDH9A1, ALDOA, ALG5, ALOX15, ALPK1, AMDHD1, AMMECR1, AMN1, AMOTL1, AMZ2, ANAPC5, ANGPTL1, ANGPTL7, ANK1, ANK3, ANKFY1, ANKHD1, ANKHD1-EIF4EBP3, ANKIB1, ANKLE2, ANKRD11, ANKRD12, ANKRD36B, ANKRD37, ANKRD45, ANKS1A, ANO10, ANP32E, ANTXR2, ANXA1, ANXA2, ANXA7, AP1M1, AP1S3, AP2A2, AP3M1, AP4B1, AP5Z1, APBA2, APBB1IP, API5, APLNR, APOC2, AQP2, ARAP2, AREG, ARFGEF2, ARFGEF3, ARFIP1, ARHGAP11B, ARHGAP18, ARHGAP20, ARHGAP24, ARHGAP35, ARHGAP5, ARHGEF12, ARHGEF26, ARHGEF5, ARHGEF7, ARID5B, ARL11, ARL17A, ARL17B, ARL4A, ARL5B, ARL6IP1, ARL6IP4, ARL6IP6, ARMC1, ARMCX4, ARPC5L, ARPP19, ARPP21, ARTN, ASAP1, ASAP2, ASB6, ASCC2, ASIC1, ASIC5, ASPM, ATAD2, ATF5, ATF6B, ATG101, ATM, ATN1, ATOH7, ATOH8, ATP10D, ATP11A, ATP13A3, ATP1B1, ATP2A3, ATP2B3, ATP6V1A, ATP6V1B2, ATP6V1C1, ATP6V1C2, ATP6V1D, ATP8A2, ATP8B3, ATP8B4, ATR, ATXN3, AURKAIP1, AVL9, AXDND1, AXIN2, AZI2, AZIN1, B4GALT1, B4GALT3, B4GALT4, BACE2, BACH1, BAG3, BAGE, BAHD1, BANK1, BAZ1B, BAZ2A, BBIP1, BCAP29, BCAR3, BCAT2, BCHE, BCL6B, BCLAF1, BCOR, BEND7, BEST1, BICD2, BIRC3, BLACAT1, BLZF1, BMAL2, BMI1, BMP10, BMP2K, BNIP3, BNIP3L, BNIPL, BORCS6, BPGM, BRAF, BRF1, BRIX1, BRWD1, BTBD8, BTF3L4, BTLA, BUB1B, BUB3, BUD23, BZW1, C10orf62, C11orf96, C19orf25, C1D, C1GALT1, C1QTNF3, C1orf116, C1orf52, C1orf56, C20orf173, C21orf91, C2orf68, C2orf76, C2orf81, C3orf38, C4A, C4B, C4B_2, C5orf22, C5orf24, C5orf63, C6orf120, C6orf132, C6orf89, C7orf57, C8A, C8orf76, CA3, CAB39, CABLES1, CACNA1C, CACNA1I, CACNA1S, CACNA2D3, CACNB3, CACNG8, CADM3, CALB2, CALCR, CALHM5, CALM1, CALM2, CALM3, CALML4, CALU, CAMK2N1, CAMSAP1, CAPN14, CAPN2, CAPNS2, CAPRIN1, CAPZA2, CARD16, CARS2, CASP10, CASP14, CASZ1, CAVIN1, CBLL1, CCBE1, CCDC15, CCDC150, CCDC181, CCDC47, CCDC59, CCDC6, CCDC61, CCDC85C, CCDC88A, CCDC97, CCM2, CCNDBP1, CCNG1, CCNG2, CCNL1, CCNYL1, CCPG1, CCT8, CCZ1, CCZ1B, CD180, CD1C, CD24, CD2AP, CD44, CD46, CD48, CD5, CD58, CD83, CD84, CDADC1, CDAN1, CDC14C, CDC16, CDC20B, CDC23, CDC42BPA, CDC42BPB, CDC42EP3, CDC42SE2, CDC73, CDCA2, CDH1, CDH20, CDK1, CDK7, CDK9, CDKAL1, CDKL1, CDKL2, CDKL5, CDS1, CDX2, CDYL, CEACAM5, CECR2, CELF1, CELF2, CENPF, CEP120, CEP128, CEP15, CEP350, CEP41, CEP57, CEP78, CEP85L, CEP97, CERT1, CES2, CFAP91, CFC1, CFL2, CFLAR, CGA, CGB1, CGB3, CGB5, CGB7, CGB8, CGN, CGNL1, CHCHD7, CHD1L, CHDH, CHML, CHMP4C, CIDEC, CILP2, CIMIP4, CINP, CIRBP, CKM, CKMT1A, CKMT1B, CLCC1, CLCN3, CLCNKA, CLCNKB, CLDN15, CLDN23, CLDN6, CLEC2B, CLEC7A, CLIC5, CLINT1, CLIP1, CLIP3, CLK4, CLN8, CLPB, CLPX, CLTA, CLYBL, CMC4, CMTM6, CNDP2, CNIH1, CNKSR3, CNN3, CNOT8, CNPY2, CNST, CNTN1, CNTROB, COA5, COBLL1, COG3, COG6, COL12A1, COL26A1, COL4A3, COL5A1, COMMD3-BMI1, COMMD4, COMMD7, COMMD8, COPB2, COQ10A, CORO1A, COX20, COX7B, COX7C, CPEB2, CPEB4, CPT2, CR2, CRAMP1, CREB1, CREBL2, CREBRF, CREM, CRIPT, CRISP1, CRLS1, CRYAB, CRYBG3, CRYGS, CSF1, CSF2RA, CSMD1, CSN1S1, CSNK1A1, CSNK1G1, CSNK1G3, CSNK2A1, CSPG4, CSTB, CTDSPL2, CTNNAL1, CTSB, CTSL, CTTN, CTTNBP2NL, CUL3, CUL4B, CUL5, CWC22, CXADR, CXCL10, CXCL2, CXCL8, CXCL9, CXCR3, CYB5A, CYBB, CYCS, CYFIP1, CYLC1, CYLD, CYP2C9, CYP2S1, CYP3A4, CYP3A5, CYRIA, CYSLTR1, DAAM1, DAAM2, DACH1, DAG1, DAZ1, DAZ2, DAZ3, DAZ4, DCAF5, DCAF8, DCDC1, DCHS2, DCLK2, DCLRE1B, DCLRE1C, DCPH1, DCTN4, DCTN5, DCUN1D1, DDAH1, DDX10, DDX3X, DDX3Y, DDX50, DDX59, DDX60L, DEFB114, DEFB123, DEFB132, DELE1, DENND10, DENND2C, DENND4C, DENND6B, DENR, DEPP1, DERA, DESI2, DEUP1, DGCR2, DGKI, DHRS9, DHRSX, DHX34, DIAPH1, DICER1, DIMT1, DIS3, DKK4, DLG1, DLGAP1, DLL1, DLST, DMRTB1, DMXL1, DMXL2, DNAH7, DNAJA1, DNAJA4, DNAJB9, DNAJC16, DNAJC4, DNAJC5, DNAJC9, DNM1L, DOCK5, DOCK9, DOK6, DOT1L, DPH6, DPYD, DRAM2, DRC11, DRC2, DRC5, DRC8, DSG3, DSP, DSTN, DTHD1, DTWD1, DTYMK, DUS3L, DUSP10, DUSP16, DUSP23, DUSP6, DUT, DYNC1I2, DYNC2I1, DYNLL1, DYNLT3, DYRK1A, E2F2, E2F3, ECHDC1, ECHDC2, ECM1, EDEM1, EDEM3, EDN3, EEIG1, EFCAB14, EFCAB6, EFCC1, EHBP1L1, EHD3, EHF, EI24, EID1, EIF1AD, EIF1AX, EIF2AK3, EIF3G, EIF3J, EIF4A2, EIF4E, EIF4G2, EIF5, ELF3, ELFN2, ELK3, ELL2, ELOVL6, ELP1, EMB, EMC2, EML2, EMP1, ENAH, ENAM, ENO1, ENTPD6, EPB41L1, EPB41L3, EPB42, EPG5, EPHB2, EPM2AIP1, EPN3, EPPK1, EPS15L1, EPS8, EPS8L2, EPSTI1, EPYC, ERAP2, ERBB3, ERBIN, ERC1, ERCC1, EREG, ERN2, ERO1A, ERP44, ERRFI1, ESPL1, ESR1, ESR2, ESRP1, ESS2, ESYT2, ETFBKMT, ETFRF1, ETV1, EVA1A, EVI5, EVPL, EXOC7, EXOG, EXTL1, EYS, EZH1, EZH2, EZR, F2R, FAAP20, FABP4, FAM107A, FAM107B, FAM111A, FAM120A, FAM135A, FAM13B, FAM153A, FAM162A, FAM168B, FAM171B, FAM174B, FAM177A1, FAM178B, FAM181B, FAM217B, FAM221A, FAM3C, FAM9B, FAR1, FARP1, FARSA, FASN, FBXL14, FBXL15, FBXL3, FBXL6, FBXO28, FBXO30, FBXO32, FBXO34, FBXO36, FBXO8, FBXO9, FBXW2, FBXW7, FCER1G, FCGR2A, FCHO2, FEM1B, FER, FER1L5, FES, FEZ1, FEZ2, FGD4, FGF13, FGF7, FGFR1OP2, FGFR4, FHL1, FIGNL1, FKBP4, FKBP5, FLI1, FLOT1, FLT1, FMC1-LUC7L2, FMR1, FNBP4, FNDC3A, FNDC3B, FNDC4, FOSL2, FOXA1, FOXF1, FOXN3, FOXO4, FOXP1, FOXP2, FRMD4B, FRMD6, FRY, FRYL, FSBP, FSD1, FTL, FUS, FUT1, FUT6, FUT9, GABRQ, GALNT1, GALNT15, GALNT3, GALNT4, GALR2, GAREM1, GARIN1A, GARNL3, GAS2L1, GAS7, GATA1, GBE1, GCLM, GEMIN4, GFAP, GFM1, GFRA1, GGCX, GGN, GIMAP2, GINS2, GIPC2, GJB2, GJB6, GK, GLIPR2, GLP1R, GLRA3, GLRX3, GLS, GLTP, GLUD1, GLUD2, GLUL, GLYATL1, GLYR1, GMCL1, GMCL2, GMEB1, GMNC, GNA11, GNAI1, GNAI3, GNAZ, GNB1L, GNB4, GNE, GNG12, GNG2, GNL1, GNL3, GNRH2, GOLM2, GOLT1B, GORASP1, GORASP2, GP1BB, GPANK1, GPATCH2, GPC3, GPM6B, GPN3, GPR174, GPR37, GPR45, GPRC5A, GPSM2, GPSM3, GPX5, GRB14, GRHL2, GRHL3, GRIA1, GRIA3, GRIK2, GRIPAP1, GRK3, GRK4, GRP, GRPEL1, GSK3B, GSN, GSR, GSTM4, GTF2A1L, GTF2A2, GTF2H1, GTF3C2, GTPBP1, GTSE1, GUCA1B, GUCY1A2, GUF1, GUK1, GULP1, GUSB, H2AC11, H2AC12, H2AC13, H2AC14, H2AC15, H2AC16, H2AC17, H2BC1, H2BC5, H4C1, H4C11, H4C12, H4C13, H4C14, H4C15, H4C16, H4C2, H4C3, H4C4, H4C5, H4C6, H4C8, H4C9, HABP4, HACE1, HAO1, HAX1, HBE1, HCFC1, HDAC10, HDIP1, HECTD1, HECTD2, HELZ2, HEMGN, HERC6, HERPUD1, HEXB, HEXIM1, HEY1, HGSNAT, HHEX, HIC1, HIC2, HIGD1A, HIGD1B, HIPK3, HIVEP1, HIVEP2, HLA-DOA, HLA-DQB1, HLF, HMCN2, HMGCLL1, HMGN4, HNF1B, HNF4A, HNMT, HNRNPA2B1, HNRNPH1, HNRNPH3, HNRNPR, HOOK1, HOOK3, HOPX, HOXA10, HOXA13, HOXC5, HP1BP3, HPGD, HPSE, HS3ST1, HS6ST2, HSBP1L1, HSDL2, HSF5, HSP90AA1, HSPA13, HSPA14, HSPA4, HSPA9, HSPB1, HSPB7, HSPD1, HSPE1-MOB4, HSPH1, HTATSF1, HTR1E, HTR6, HTR7, HYPK, ID4, IDI1, IDS, IER3IP1, IFI44L, IFIH1, IFIT1, IFRD1, IGFBP5, IGFBP7, IKBIP, IKBKB, IKBKG, IKZF1, IL11RA, IL12RB2, IL1RAP, IL1RAPL1, IL31RA, IL36A, IL36RN, IL37, IL6ST, IL7, IL9R, ILDR2, ING3, INMT, INO80B, INO80C, INPP4B, INSIG1, INTS3, INVS, IPMK, IQCC, IQCE, IQCH, IQGAP1, IRAK2, IRAK3, IRF6, IRGQ, ISCA1, ITGA1, ITGA2, ITGA4, ITGA9, ITGAD, ITGB1, ITGB2, ITGBL1, ITPR2, ITPRID1, ITPRID2, ITSN2, IVD, IVL, JAK2, JAK3, JKAMP, JMJD1C, JMJD7-PLA2G4B, JMY, JPH2, JPH3, JUN, KALRN, KANK2, KANSL3, KAT14, KAT6B, KBTBD11, KBTBD2, KBTBD8, KCNA10, KCNAB1, KCNIP3, KCNK10, KCNK15, KCNK6, KCNN3, KCNQ3, KCTD1, KCTD12, KCTD9, KDM1B, KDM8, KHDRBS1, KIF1A, KIF2A, KIF9, KIN, KIR2DL1, KIR2DL2, KIR2DL3, KIR2DL4, KIR2DS1, KIR2DS2, KIR2DS4, KIR3DL1, KIR3DL2, KLF1, KLF10, KLF4, KLF8, KLHDC8A, KLHL12, KLHL15, KLHL21, KLHL28, KLHL32, KLHL8, KLK7, KMT2E, KNG1, KPNA1, KPNA2, KPNA6, KRAS, KREMEN1, KRT33B, KRT37, KRT40, KRT6A, KRT6B, KRTAP1-1, KRTAP4-1, KRTDAP, LACTB, LACTB2, LAG3, LAMC3, LAMP2, LANCL1, LAP3, LARP1, LARP4, LARP4B, LASP1NB, LATS1, LATS2, LAYN, LCN12, LDB3, LEMD2, LEMD3, LEPROTL1, LGALS8, LHFPL3, LIMA1, LIMK1, LIMS1, LIMS3, LIMS4, LIN7C, LMLN, LMNA, LMNTD1, LMO2, LOC102724200, LOX, LPCAT2, LPIN1, LPIN2, LRATD1, LRATD2, LRBA, LRP11, LRP3, LRRC1, LRRC25, LRRC37A3, LRRC69, LRRC71, LRRC74BNL, LRRFIP1, LRRFIP2, LSM14A, LSM14B, LSM2, LTBP1, LTN1, LUC7L, LUC7L2, LYNX1, LYPLAL1, LZTFL1, M6PR, MACROD2, MAFB, MAGEA10, MAGI1, MAGI3, MAK, MAL2, MALT1, MAMDC2, MAN1A1, MANSC1, MAOA, MAOB, MAP3K20, MAP4, MAP7, MAP9, MAPK13, MAPK9, MAPKAP1, MARK2, MARK3, MATR3, MBNL1, MBTD1, MBTPS2, MCF2, MCM10, MCM5, MCM6, MCMBP, MCRIP2, MCTP2, MDFIC, MECP2, MED11, MEDAG, MEF2A, MEIOC, MEIS1, MESP2, MET, METAP2, METTL17, METTL26, METTL27, METTL6, METTL8, METTL9, MEX3C, MFAP3, MFSD1, MGST2, MICAL2, MICU3, MIMS1, MINDY2, MINDY4, MIOS, MIS18BP1, MLF1, MMADHC, MMD2, MMP19, MMP27, MMP3, MOB1A, MOB4, MOBP, MPHOSPH6, MPP7, MRAS, MREG, MRO, MRPL30, MRPL39, MRPS10, MRPS31, MRS2, MS4A6A, MS4A7, MSANTD3, MSI2, MT-CO2, MT-ND4, MT1H, MTERF4, MTF1, MTHFD1, MTMR2, MTMR9, MTNAP1, MTRF1L, MTURN, MUC4, MUC5AC, MUSTN1, MXRA7, MYBBP1A, MYBL1, MYF6, MYH1, MYL12A, MYLK3, MYO5B, MYO6, MYORG, MZF1, NAA20, NAA30, NAA50, NAALAD2, NAIP, NAMPT, NAP1L1, NAPSA, NBAS, NBPF20, NBPF4, NCBP2AS2, NCDN, NCF1, NCK1, NCKAP1, NCOA1, NCOA3, NCOR1, NDC1, NDFIP2, NDRG4, NDUFAF7, NDUFC1, NDUFS3, NECAP2, NEDD9, NEFH, NEMF, NENF, NES, NEXMIF, NFAT5, NFE2L1, NFIA, NFYA, NHSL1, NHSL2, NIFK, NIN, NINJ1, NIPA2, NIPAL2, NKTR, NLGN4Y, NLN, NLRP3, NLRP8, NME7, NMNAT2, NOTCH2, NOTUM, NOVA1, NOX5, NPAS3, NPBWR1, NPPA, NPTN, NR2F2, NR3C1, NR4A3, NRF1, NRXN2, NSD2, NSF, NSFL1C, NSMCE4A, NSUN6, NTAN1, NTN4, NTRK3, NUDCD2, NUDCD3, NUDT21, NUDT3, NUMA1, NUP98, NUTM2A, NUTM2B, NXPE3, OAS1, OAZ1, OAZ3, ODAD1, ODAD4, OGA, OLFML2A, OLIG3, OPA3, OR2A4, OR2L2, OR5L2, ORC3, ORC4, OSBP, OSBPL7, OSM, OSR1, OTUD1, OTUD4, OXR1, P2RY10, P2RY13, P4HB, PACRG, PAFAH1B2, PAFAH1B3, PAG1, PAH, PAIP1, PAK1IP1, PAK2, PALLD, PALM2AKAP2, PAM, PAM16, PANK3, PANX3, PAPOLA, PAPPA, PARD3, PARG, PARP4, PATE1, PATJ, PAX9, PBX1, PCDH1, PCDH10, PCDH20, PCDH9, PCDHB15, PCDHGB6, PCGF5, PCIF1, PCMT1, PCMTD1, PCMTD2, PCNA, PCYOX1, PDCD1LG2, PDCD2L, PDCL, PDE1C, PDE3A, PDE4D, PDE6C, PDE7A, PDHX, PDLIM3, PDZD2, PDZD8, PDZRN3, PEBP1, PELI1, PER1, PERM1, PERP, PET117, PEX1, PFKM, PGBD5, PGK1, PGLYRP2, PGM2, PGM3, PGS1, PHACTR2, PHACTR4, PHF11, PHF14, PHF20, PHF20L1, PHF21B, PHF23, PHF3, PHGR1, PHKB, PHLDA1, PHLDB2, PHTF1, PHYKPL, PI4KB, PIAS3, PICALM, PIDD1, PIGQ, PIGV, PIK3R4, PIKFYVE, PIP5K1A, PITHD1, PITX2, PIWIL2, PKLR, PLA2G12A, PLA2G4B, PLAGL1, PLAGL2, PLCB3, PLCXD2, PLD1, PLEKHB2, PLEKHM3, PLEKHS1, PLK2, PLOD2, PLPP5, PLS3, PLXDC2, PLXNA1, PLXNA4, PM20D2, PMAIP1, PML, PMP22, PNISR, PNMA1, PNMA2, PNN, PNPLA3, PNPLA8, POC1B-GALNT4, POLD3, POLI, POLR2A, POLR2B, POLR2D, POLRMT, POMGNT1, POMK, POPDC1, POSTN, POT1, PPFIA1, PPFIBP1, PPHLN1, PPIF, PPIP5K2, PPM1A, PPM1D, PPM1K, PPP1CB, PPP1R13L, PPP1R1B, PPP2R5E, PPP4R3B, PPP6R2, PPP6R3, PRAG1, PRB1, PRB4, PRDM1, PREPL, PRH1, PRIM1, PRKAB1, PRKAG2, PRKCH, PRKCSH, PRMT8, PRNP, PROX1, PRPSAP2, PRR15, PRR4, PRSS12, PRXL2B, PSD3, PSG9, PSIP1, PSMB2, PSMC2, PSMC6, PSMD1, PSME3, PSMG1, PTBP3, PTEN, PTGDR, PTGER3, PTGER4, PTGES3, PTK6, PTP4A2, PTPMT1, PTPN11, PTPN12, PTPN14, PTPRA, PTPRB, PTPRC, PTRHD1, PTS, PURA, PVR, PWWP2A, PXDN, PXDNL, PYROXD1, PYY, QSER1, QSOX1, QTRT2, R3HCC1L, RAB10, RAB11A, RAB11FIP2, RAB23, RAB24, RAB27B, RAB28, RAB38, RAB3GAP1, RAB3GAP2, RAB8B, RABEP1, RABL2A, RABL2B, RABL6, RAC3, RAD21L1, RAD51C, RAD54B, RAI1, RAI14, RANBP6, RANBP9, RAP1GDS1, RAP2A, RAP2C, RAPGEF2, RASA1, RASA4, RASA4B, RASGEF1C, RASGRP2, RASL12, RASSF6, RB1CC1, RBBP9, RBL2, RBM17, RBM25, RBM33, RBM34, RC3H1, RC3H2, RCHY1, RDH10, RECQL, RELCH, RELL1, RENBP, RERE, REST, RET, RETNLB, RETREG1, REV1, REV3L, RFC3, RFC5, RFK, RFX3, RFX4, RGL1, RGR, RHOB, RHOT1, RIC3, RIGI, RIMBP2, RIN2, RIOX2, RIPK4, RIT1, RLIG1, RNASEL, RND3, RNF11, RNF112, RNF128, RNF13, RNF144B, RNF145, RNF146, RNF207, RNF208, RNF214, RNF43, RNFT2, RNMT, RNPC3, ROCK1, ROR2, RORB, RPA2, RPAP2, RPH3AL, RPL36A, RPL36A-HNRNPH2, RPL8, RPRD2, RPS2, RPS24, RPS6KA3, RPS9, RPTN, RREB1, RRM2, RRP12, RRP15, RSAD2, RSRC1, RTCA, RUFY2, RUVBL1, RWDD4, RYR1, S100A8, S100A9, S100B, SACK1D, SALL3, SAMD10, SAMD14, SAMD9, SAMD9L, SAMSN1, SAP30BP, SAP30L, SARAF, SARDH, SASH1, SAT1, SBNO1, SBSPON, SC5D, SCAF11, SCAMP5, SCEL, SCGB3A1, SCLT1, SCN8A, SCNN1A, SCRN3, SDAD1, SDC2, SDC4, SDF4, SDHA, SDHC, SDR16C5, SEBOX, SEC11C, SEC22A, SEC22B, SEC23B, SEC24D, SEC31A, SEC63, SECISBP2, SEL1L2, SEL1L3, SELENOP, SEMA4G, SEPHS1, SEPSECS, SERF2, SERP2, SERPINA1, SERPINB1, SERPINB12, SERPINB13, SERPINB2, SERPINB3, SERPINB6, SERPINB9, SERTAD2, SESN3, SEZ6L, SF3B3, SFT2D3, SGSH, SH3PXD2A, SH3TC2, SHH, SHPK, SHROOM3, SIPA1L1, SIPA1L2, SIRPD, SIRPG, SKAP2, SKIL, SKP1, SLAIN1, SLAIN2, SLC11A1, SLC12A6, SLC15A4, SLC16A1, SLC16A11, SLC16A4, SLC1A4, SLC24A3, SLC25A1, SLC25A12, SLC25A14, SLC25A16, SLC25A3, SLC25A36, SLC25A43, SLC25A47, SLC27A4, SLC27A5, SLC29A4, SLC2A3, SLC2A5, SLC30A9, SLC35A3, SLC35B3, SLC35C1, SLC35E3, SLC35F3, SLC35F6, SLC35G1, SLC37A1, SLC38A2, SLC38A7, SLC44A3, SLC4A1AP, SLC4A4, SLC60A1, SLC67A2, SLC6A15, SLC6A20, SLC6A5, SLC6A8, SLC71A1, SLFN13, SLIT2, SLIT3, SLK, SLX4, SMAD1, SMAD2, SMAD5, SMAGP, SMC4, SMCHD1, SMDT1, SMIM13, SMIM14, SMPD1, SMR3A, SMR3B, SNAPC3, SNED1, SNRPA1, SNRPB, SNX1, SNX13, SNX16, SNX19, SNX2, SNX24, SNX3, SNX8, SNX9, SOAT1, SOCS5, SON, SORBS2, SOWAHC, SOX13, SOX6, SOX7, SP100, SP110, SP2, SP4, SPA17, SPACA4, SPAG1, SPAG9, SPART, SPATA13, SPATA18, SPATA24, SPEF2, SPHK2, SPIC, SPINK5, SPINK7, SPIRE1, SPIRE2, SPMIP2, SPOCK3, SPOPL, SPRING1, SPTAN1, SPTBN1, SPTLC1, SREK1IP1, SRF, SRGAP1, SRGAP2, SRP68, SRSF12, SRSF2, SSBP1, SSR3, SSTR5, SSUH2, SSX3, ST13, ST3GAL3, STAB1, STAG1, STARD10, STEAP4, STIM2, STIMATE, STIMATE-MUSTN1, STK24, STK26, STK35, STK38L, STK39, STN1, STON2, STRBP, STRN, STRN3, STX11, STX1B, STX3, STX6, STX7, STXBP1, STXBP4, SUB1, SUCLA2, SUCLG1, SUFU, SUN5, SUOX, SUPT7L, SV2B, SVOP, SVOPL, SWAP70, SYAP1, SYN1, SYNCRIP, SYNRG, SYPL2, SYT12, SYT16, SYT6, SYTL3, SYTL4, TAB3, TACSTD2, TAF13, TAF1C, TAF1D, TAF3, TAF9B, TAL1, TANC1, TANC2, TAOK1, TARDBP, TARS1, TARS2, TAS2R14, TAS2R3, TASOR, TAX1BP1, TBC1D15, TBC1D20, TBC1D22B, TBC1D30, TBC1D32, TBCD, TBX5, TCAF2, TCAIM, TCF4, TCHP, TCOF1, TCP1, TCP11L2, TEFM, TEK, TENT5A, TENT5C, TEP1, TES, TET2, TEX10, TEX2, TFAP2C, TFCP2L1, TFPI, TFRC, TGFBR1, THAP1, THBD, THRA, THRAP3, THRSP, THSD4, THY1, TIAL1, TIAM1, TIFA, TIGD4, TIMM17A, TIMM23, TIMM8B, TIMMDC1, TIMP3, TIPRL, TIRAP, TJP1, TJP2, TLE4, TLE5, TLK1, TLR10, TLR4, TM4SF1, TMCO1, TMCO5A, TMED7, TMED7-TICAM2, TMED8, TMEFF2, TMEM106B, TMEM108, TMEM127, TMEM161B, TMEM167A, TMEM178B, TMEM185B, TMEM232, TMEM43, TMEM45B, TMEM50A, TMEM50B, TMEM53, TMEM67, TMEM87A, TMEM94, TMEM97, TMF1, TMOD3, TMPRSS11B, TMTC1, TNFAIP8, TNFRSF10D, TNFRSF19, TNFSF10, TNK1, TNNT3, TNRC18, TNXB, TOB1, TOMM40, TOMM70, TOPORS, TOR1AIP1, TOR1AIP2, TP53BP1, TP53I11, TP53TG5, TP73, TPH1, TPK1, TPM3, TPM4, TPP2, TPPP, TPRKB, TPSAB1, TPSB2, TRA2B, TRABD, TRAPPC10, TRAPPC13, TRIB3, TRIM2, TRIM36, TRIM37, TRIM51, TRIM6, TRIM8, TRIP12, TRIQK, TRMT1L, TRPA1, TRPC4, TRPC4AP, TRPM1, TRPM5, TRPV1, TRPV6, TSPAN10, TSPAN17, TSPAN3, TSPAN6, TSPAN9, TSSK2, TTC17, TTC22, TTC3, TTC39C, TTC7A, TTC9, TUBB3, TUBB6, TUFT1, TUT1, TWF1, TXK, TXNDC9, TXNL4A, TXNL4B, TYMS, UACA, UBA6, UBAP2, UBAP2L, UBE2D1, UBE2E2, UBE2F, UBE2G1, UBE2G2, UBE2H, UBE2W, UBE3B, UBL3, UBL7, UBR1, UBR3, UBR5, UBXN4, UCHL5, UCK1, UFL1, UGCG, UGP2, UGT1A1, UGT1A10, UGT1A4, UGT1A6, UGT1A8, UGT1A9, UHMK1, ULBP1, ULBP2, ULK4, UNC50, UNC5B, UNG, UPB1, UPF2, UPF3B, USP31, USP34, USP38, USP48, USP53, UTP18, VAMP7, VAPA, VCPKMT, VGLL3, VHL, VIPR2, VN1R3, VNN1, VPS26A, VPS28, VPS36, VPS37A, VPS41, VPS4B, VPS54, VRTN, VSIG10L, VSX1, VTA1, VTN, WASL, WDFY2, WDR12, WDR3, WDR33, WDR37, WDR49, WDR72, WDR76, WDR77, WDR97, WEE1, WFDC3, WIPF2, WIPI1, WNT3, WNT6, WNT7B, WSB1, WSB2, WWC2, WWOX, WWP1, WWP2, WWTR1, XAF1, XRN1, YAP1, YES1, YIPF4, YIPF6, YKT6, YME1L1, YOD1, YTHDC1, YTHDF3, YWHAQ, YWHAZ, YY1AP1, ZAR1, ZBED2, ZBED3, ZBTB10, ZBTB2, ZBTB20, ZBTB35, ZBTB4, ZBTB42, ZBTB8A, ZC3H11A, ZC3H14, ZC3HAV1, ZC4H2, ZCCHC7, ZCCHC9, ZDHHC11, ZDHHC14, ZDHHC18, ZDHHC20, ZDHHC21, ZDHHC8, ZEB1, ZEB2, ZER1, ZFAND2A, ZFAND5, ZFHX2, ZFHX3, ZFTRAF1, ZG16B, ZHX1, ZKSCAN1, ZMAT3, ZMYM3, ZMYND11, ZMYND15, ZMYND8, ZNF10, ZNF101, ZNF117, ZNF135, ZNF138, ZNF148, ZNF165, ZNF175, ZNF177, ZNF180, ZNF197, ZNF20, ZNF213, ZNF224, ZNF24, ZNF257, ZNF274, ZNF277, ZNF287, ZNF326, ZNF365, ZNF384, ZNF41, ZNF414, ZNF416, ZNF420, ZNF507, ZNF529, ZNF530, ZNF551, ZNF557, ZNF559-ZNF177, ZNF562, ZNF563, ZNF578, ZNF597, ZNF598, ZNF607, ZNF609, ZNF615, ZNF628, ZNF646, ZNF668, ZNF678, ZNF7, ZNF71, ZNF740, ZNF75D, ZNF770, ZNF775, ZNF776, ZNF777, ZNF787, ZNF804A, ZNF836, ZNG1A, ZNG1B, ZNG1F, ZNHIT6, ZNRF1, ZZZ3
